Paper: PMC7178451
Gene lists read by software from the paper's tables and supplementary files (Rummagene). Names were converted to human gene symbols, whatever the organism studied; row order is not kept.

Column: MSB-16-e9247-s005.xlsx-Detected_proteins_human-Unnamed_1
Caption: S3A and no proteins were differentially expressed (log‐FC ≥ 1, adj. P‐value < 0.05, **Table EV3**)  Table EV3  Click here for additional data file
Genes (1907): CA1 APPL1 SRP68 COX6B1 AK1 LTA4H SFN LGALS1 EIF3D RPS20 GSTP1 DUSP3 FGA GORASP2 UBA5 AGA ELAPOR1 PC PSMA7 DBI EIF2B5 RPS23 DSP RPS7 RPL23A NUP93 HINT3 FN1 GNAQ NUDT4 ALDOC BAX IMPDH2 SH3GL1 XPNPEP1 H2AC4 RBM8A LSM6 AHCY ITGA1 BAG2 PRF1 PPA1 HPX SSC5D CS PPT1 H2BC5 CPQ RPS9 TMSB10 EPRS1 COL1A2 C1QB MAGOH MYH11 ALAD CST3 RUVBL2 UBE2N MYDGF RPN2 FTL RPS25 CNOT12 SACM1L TCEAL6 EEF2 ALDH18A1 UBE2K PKM MYO6 SH3GLB2 NAP1L4 DPP4 ITIH2 HUWE1 C2orf80 EFEMP1 PSMD14 PSMG1 POSTN KRT2 DPYSL3 EFTUD2 ATAD3A DCTN2 DCTN1 SF3B1 KCTD12 RPN1 ADSL HNRNPA3 GNG2 GALT DLG1 TIMM9 TMSB15A HECTD4 CDV3 MRPL18 TMEM43 SRRM2 EEF1A1 TNS1 HSPG2 PDCD6IP COL5A3 VASP ERH SERPINA12 SERPINF1 DEFA1 RPL17 COL6A3 CHCHD2 PRDX4 SAFB SSR1 SNRPC IDH1 RBM39 RPS27L PNP TUBB LPP PSME1 G3BP2 KRT19 RPL3 DEK RHOA H2AZ1 RBM14 ASPN UBXN1 ARPP19 PSMA4 GSDMA SSBP1 CST6 TES HP1BP3 PIGR BCAM OLA1 UBE2L3 NME1 SSB COA4 COPB2 SH3GLB1 ALDH5A1 RAN IST1 SRSF3 DIABLO ACAD8 RAC3 SNRPF PRPS2 SORBS2 FSTL1 ORM2 PIR SBDS ELAVL1 H4C1 CORO1C VDAC3 CNBP HSD17B8 HAGH UAP1 TJP1 AARS1 AK2 CTBP1 LAMA5 ITIH1 TUBA1A LSM2 ACSL1 H2AX RPL8 GSN CYB5B PAFAH1B1 KDM3B PACS1 HLA-DRA LANCL1 GMPR ATP6V1G1 PPP1R1B NPM1 SORBS1 SPCS2 TRIM56 RABGGTA SRRT GUSB NCKAP1 PGLS YWHAG MXRA7 PRKAR1A TJP2 HBA1 SF1 GAR1 ETFA SET CYC1 PRNP SLIRP UGDH SEC14L2 NFIC RPS16 VMAC SNAP29 SERPINB3 PSMC5 PTGES2 LMOD1 NPTN IVD CIB1 NOP56 RAB11B PPIB A2M PFKFB2 VWA1 HMGB1 GBE1 TUBA3C FLNC NUCKS1 H1-4 PCCB ACY1 SSR4 HNRNPA2B1 HBB TWF2 ACBD3 MDH2 VCL RNASE4 AKR7A2 VAT1 RPL36A-HNRNPH2 SPRR2E COL5A2 PUF60 PEPD NDRG1 RPS17 SARNP M6PR SNRNP70 MYL9 PXN LOC102724197 FARSA ACAA2 DDX3X SNX5 PAICS PFDN6 COPS4 ATOX1 PPP1CB CMBL ALDH6A1 QDPR LMNB1 FH CADM1 BLVRB HRG CRKL CIRBP CRABP2 SPRR1B C4B RPL17-C18orf32 HSPD1 MIF IDH3B COL3A1 CYRIB PHPT1 HNRNPDL PSMD9 SLC25A20 RELA CHCHD3 LSM5 DUT PFN1 AGT PDLIM1 CCT5 HYOU1 GCA CALD1 ACTN4 TPT1 RPL24 NDUFB10 UBC CLIC1 ATP1A1 MAGED2 OXCT1 MTHFD1 SLC45A3 ANXA2 DDT RAB5A EIF3F TFG TLN1 POF1B COPS3 YWHAH CAT S100A7A C9 NACA H2AC18 NAGA FABP3 RBM4B MME CCS ENSA TBCA APPL2 HDDC3 TPR RAB5B CNPY2 DPYSL2 GPX1 PTGR2 SNX1 COL6A2 HSPA1B FARP1 H2BC21 S100P FLII EPHX1 ALYREF PCYOX1 PEBP1 SUGT1 IVL SHROOM3 BKGD ANXA6 SNAPIN SF3A2 PEDS1-UBE2V1 SNRPD2 SPTBN1 PSMD1 GANAB H2BC3 PGRMC1 MAP4 UBE2D3 PRPF6 MAN2B1 GYG1 PML ELN MPO RTN1 COPG1 SERPING1 CRK YTHDF1 RPL27 ARG1 PDCD6 GSTM3 HEXA GNG10 VDAC1 DDX39B PSMA2 DDX5 TPSB2 COL7A1 TTC38 A2ML1 RANBP1 DENR SCFD1 WDR1 UBE2I NDUFS6 PTMS LXN IARS1 PHB2 DDI2 PRKAR2B RPLP0 EML2 TBCB CTSZ PCYT2 CAPZB ALDH7A1 CMC1 HSD17B10 FAF2 PPP2CB CPPED1 HMGA1 LAMA4 EIF3M H3-5 MCCC2 HPRT1 LAMB2 LRBA USP5 FAM120A GRHPR DCTN4 MOCS2 HADHB RPLP2 SNAP23 POLDIP3 CLPP HSPA6 COX6C RDH11 RAB1B RAB27B GDF15 ITGA5 NUDT5 NDUFB11 MYOF PDHX PSMB7 PTGR1 DLD HNRNPD ATP6V0D1 SOD1 TFF3 USO1 STMN1 RNASET2 SUMO2 TACSTD2 SPTBN2 PGM3 NME1-NME2 NONO PARP1 RPS2 SH3BGRL GMPPA RPL30 ETHE1 KNG1 SNTB2 SDCBP HSPB6 PLG DYNLRB2 AUH RAD23B CBR3 OLFML1 ARPC5L RPS15A ALDH1A3 SLC25A5 RPL7A CDKN2AIP OXSR1 PTER SMU1 BDH2 HNRNPA0 RAB3D UBE2V1 MAP7D1 DFFA PRPF19 NDUFA13 HINT1 CD151 RAB7A SWAP70 EPPK1 ADRM1 FLNA GMDS LIMA1 SHROOM1 DDX17 AHSG HNRNPA1L2 TRA2B CD99 S100A6 ESD GNG12 HCLS1 EIF1AY RPL13A MAVS PRPF8 H1-10 TMED9 ADD1 UGP2 HSPA9 POR DBNL ZNF90 FAM3B BLVRA SUB1 DSG2 MYL12A PRKAR2A TUBB2A CORO1A COL12A1 EIF4EBP2 YWHAZ UBE2M COPZ1 DYNC1H1 RAB8B KRAS ZYX FBN1 RPL26 TEX264 YTHDF2 PCNP HMGCL SNRPB PRDX1 HADH SRSF2 TCEAL5 PTK7 IPO7 METAP2 EIF4G2 CAPNS1 GET3 RAB23 HSD17B4 PABPC1 ATP6V1F B4GALT5 TUBA4A CAPN2 NIT2 CARHSP1 EEF1D HSP90B1 ITGA6 SNRPD1 NAMPT RPL26L1 DEFA3 COMT VPS26B OTUB1 TGM3 NDUFA2 CTTN RAB3B GDI2 UFL1 ACADVL DPP3 TIMM10 CAP1 LMNB2 DCTPP1 RAB1A PFKL ABCF1 PSMD5 DNAJB1 TPP2 CKAP4 SEC16A CCT6A F13A1 NPNT NXN SRSF11 PIP TRNT1 HABP2 RCN1 G6PD STOM ADAM10 SPRYD4 MLF2 KLK13 CALM1 VAMP3 HSP90AB1 TGFBI TPM1 TMPO CPE PSMC4 EMD JCHAIN SYNJ2BP-COX16 CRAT HEBP1 PGM5 OSGEP GPD1L BCLAF1 PFDN1 PCP4 ITIH4 SEC61B PDCD4 COX4I1 RPS11 RPS6 TUBA3E CTBS A1BG ACO2 CPSF6 LSM3 MYL12B KHDRBS1 SVIL HNRNPL AEBP1 RUVBL1 FERMT2 CNN1 SND1 DPM3 PSMB9 RP2 MPI PALM MRI1 PHB1 CRIP1 RAB25 ANP32A ACOT9 PURB RBM22 PGM1 KLC4 RAC2 KPNB1 TSTD1 HIBCH LSAMP COL1A1 KHSRP RPL36AL KLK3 EFHD2 ARF4 GOLGB1 ADIRF CAMK2D VDAC2 LAMP1 LARS1 DECR1 BAG6 GSS OGN SRSF1 XRCC6 GALE MTAP HSPB1 CTSA PSMA6 CCT4 UQCRQ NUTF2 HNRNPH1 SYNCRIP PPL CACNA1A U2AF1 SAR1A PSMD3 ADH5 CWC15 ACIN1 CCAR2 UFM1 RPL7 GMPPB PSMD6 H2BC18 RPL6 MAP2K2 SEC31A LRG1 ILF3 NOL3 TNC EIF3L NUCB1 GLUD2 PYGB SRSF7 TGM1 UQCRB TMSB4X MAPK1IP1L RPL9 VPS25 YWHAE PDLIM7 CDSN VCP BAG3 AZGP1 HEXB SRM AP2B1 SNX3 LGALS3 SERBP1 ACTR1A PRDX5 PEA15 CAPS EPCAM VAMP8 MPST PDAP1 GLIPR2 DCPS CLDN3 PSMD4 SCRN2 NAPRT LIN7C THRAP3 TOLLIP FLOT1 HK1 SCAMP2 R3HDM1 TXN TIMM13 CKMT1B TMPRSS2 ETFB TOR1AIP1 NEFH TRAPPC3 ARPC1B LDHA CLIC4 LAMTOR3 TOMM22 ACAD9 RAB18 ABRACL AHCYL2 CALU CSTB SF3A1 PDXDC1 SKP1 HNRNPU TUBB4A PGRMC2 CCT2 TIA1 TGM2 CTSB PRKDC UBL5 GAA ASAH1 PSMB8 ARHGDIA RPS27A FTH1 SUCLA2 FUCA1 PCBD1 EPDR1 PAFAH1B2 HADHA PSMD13 OLFML3 EEF1E1 PDIA4 DNAJB11 NSFL1C DAG1 RPL35A FAH ILF2 MYO1D TPI1 FBLL1 RPS14 RPS15 UPF1 ANPEP ATP6V1E1 RPS24 ATP1B1 PIN1 C3 ALDOA C8orf82 SELENBP1 LRRFIP1 EIF4H HLA-C HDHD2 HSPE1-MOB4 SERPINA1 ETFDH NQO2 ECM1 HNRNPUL1 ALDH1B1 UQCRFS1 HNRNPH3 ACTA2 DARS1 FBLN1 ADK TXNL1 GLTP TARDBP BPNT1 NUDCD2 RPL29 LSP1 GSTZ1 SRC GLO1 TALDO1 CAND1 CHMP1B SNRPN RPL4 ANXA4 FBP1 DHRS7 DDAH2 CTSL APOA1 TPD52L2 FHL1 HMGN2 PTGFRN CSDE1 PTRHD1 UTRN PFN2 CPA4 ARFIP1 TUBB4B SNRPA BRK1 ATIC PYCR1 CROCC DNM2 FBLN5 KIAA1217 MOGS ASS1 LAMTOR5 KIF13B SKIC2 CRYL1 AGR2 PLBD2 UFC1 EIF1AX PPA2 SPR LAMP2 ALDH9A1 SLC35F6 ACTG1 RPS21 HSPA4 BCAP31 STARD10 MARK2 SYPL1 SLC25A11 VPS26A MDH1 H2AC6 HDGF RPL19 NHERF1 RPL14 ABI1 PITRM1 PPP3CA HPR TST CCT7 PGD FIS1 STK39 FUBP3 GAPDH PPP2R1A PSMA3 MYL6 SERPINA3 ENDOD1 AIF1 SH3BGRL3 XRCC5 RAC1 ARF1 MAGOHB ERMP1 NPM3 SPRR2F CTNNA1 SETD7 CCDC124 RPL35 ABHD11 NAGK ALPK3 PRPSAP2 PLEC ATP2A2 LGALS3BP TMED7-TICAM2 DCXR ITGB4 MAT2A GGH GLRX TPSAB1 STT3A ILK EPS8L1 MATR3 HIBADH VPS35 ACAT1 H3-3B S100A14 CLTC DDTL TMEM109 LCP1 RPS10 SCPEP1 DSC1 RPS6KA3 SNRPA1 DSTN ATP9A SEC22B PAK2 ATP6V1H ATP6V1B2 GFUS DTYMK WASF2 SORD ACAA1 HARS1 PFKP RAP1B EPB41L2 CMPK1 SF3A3 SRSF10 MAP1B EMILIN1 H2AC20 PPME1 HMGN1 RBBP4 NDUFB3 ENTPD5 HMGCS2 MYH10 SOD2 PPP1R9B CRIP2 HSPA1A HNRNPF EIF3A CST1 PCBP1 PGM2 MAPK1 LARP1 TARS1 RHOC CAPZA2 ZNF26 PCNA THY1 CKMT1A SON DR1 CAVIN3 TPM3 PSMA1 LRP1 FABP5 XRN2 PDHB BSG FOLH1 RPL12 GNAI2 AIFM1 IAH1 MFAP5 TSG101 KIF5B B2M LYPLA2 FECH ACLY BASP1 COL22A1 GSPT2 MSN FARSB DHX15 CFB ASMTL STRAP EXOSC3 SUMF2 DBT GBF1 RAB11A EIF3G H1-5 VPS4B TMED10 SIAE NAA25 YBX1 CHMP4A SLC25A3 RPL31 PPP1R12A NDUFV2 YWHAB TAGLN2 SERPINB6 ANXA7 NID2 NAP1L1 FGB EIF2S2 GNAS NARS1 RPA1 SMTN RALY MRPL38 GRB2 S100A4 SEPHS1 ACO1 LRRC47 RPS27 AHSA1 COL2A1 PABPN1 GLOD4 CPD EIF2S1 AKT1 PRMT1 TMEM256 GLUL UNC45A APEX1 CDC42 MAOA PABPC3 GSPT1 APEH TUFM PTBP1 NUCLEOLIN PFKM ST13 EML4 C1QBP COX5A PSMB10 UBE2G1 ENAH CAD CSRP1 RRAS RTN4 SCARB2 S100A10 REXO2 NME2 MT1X SGSH PTPRS EIF3I PCCA PDCD5 OGDH AAMDC CD47 NDUFB9 SERPINB12 PCMT1 COPS8 COL4A1 AKAP12 TMED7 GALK2 CYB5A DNAJB2 RPE PAFAH1B3 GGT5 NDUFS8 C12orf57 FAHD1 UGGT1 SERPINB1 DDOST GDI1 DOCK7 HLA-DRB1 CREB1 MIEN1 RBM4 EZR NPY PDLIM5 LCN2 IGLL5 APMAP SLMAP ISCA2 FGG CTSH AK3 DSG1 GALNT7 ABCC4 LDHB CD44 GSR DCN CALR GOT1 EEF1B2 EML3 CFL1 DYNC1LI1 CBX3 DPY30 TIMM8B MCAM BCAS2 RRBP1 UBAP2L BANF1 UBE2L6 TMX1 TMSB15B CALML5 MT1A ELANE COL6A1 PMPCB EPS15 HNRNPAB SRP14 CEACAM1 CDH1 CP GOT2 F11R RPL38 CUTA PPP3R1 DAP MACROH2A2 TM9SF2 SNCG TMED4 CRYM NUDT21 GNPDA1 DPT ARHGAP1 FASN PSMB1 PKP3 ACOT2 HMGN4 ISG15 CAPN1 H2BC17 APOH FDX1 PACSIN3 SOD3 ERP44 PLA2G2A EPHX2 VCAN GNG7 DLAT CHMP2B NKX3-1 UBE2D2 RAB27A RPSA2 PGAM1 GNAI3 ACOT13 POTEE CBR1 CAPG CSTA SLC12A2 HID1 LSS SERPINH1 C19orf25 ABHD14A-ACY1 PAK3 LYZ RPL27A RPL32 PARK7 NPC2 RBMX TXNDC17 RBM3 APRT SEC24C CTNNB1 LAMTOR4 PURA PPP1R7 TF ARHGDIB LEMD2 ARPC4 RTCB PREP NID1 PGK1 ETF1 GGT1 H2BC14 LSR PDIA5 COL21A1 FAU LAMC1 MACF1 GNG5 GMPR2 HNRNPC NHERF2 RBP4 STAT3 SLC25A1 ATP6V1A CHMP1A CYBB GLB1 ECI1 ACADSB EIF3CL ERLIN2 COL18A1 HLA-B LMAN2 H3-3A UBA2 RPS12 PFDN2 ACTB MSMB SCRN1 CTNND1 DDX1 PALLD BTD DYNC1LI2 CALM2 GLA BLOC1S2 GPX4 DDX39A RPL23 KLK2 ARPC4-TTLL3 IDH3A SNRNP200 IDH2 ARPC3 VAPB COPA CRYAB PDIA3 CSE1L RPL22 STX12 CTSG NDUFS4 LMNA AGL APOE WARS1 NPLOC4 H2AZ2 ACAT2 EIF4E AP1B1 BUB3 STAT1 DCD COL14A1 PSMA5 COPE RALB RPS26 ZG16B COA6 TAF15 CDC37 KPRP QNG1 SF3B2 ARF3 TMED2 ZNF207 SART3 MYLK RANBP2 SCP2 CAPRIN1 PPP1R2 HSPA5 NCLN TKT PSAP ANXA1 ARL1 STIP1 ITGB1 LCN1 NME3 CNDP2 NPEPPS SI SFPQ PM20D2 MT1G RPL18A FLYWCH2 MLPH DDB1 LUM POLR2M CASP14 HSPA8 SFXN1 EIF4B PRDX2 AK4 H1-3 IQGAP1 RPL10 RPLP1 SPRR2D EIF6 ENO1 CYFIP1 ANXA11 TUBA1B CCT3 SERINC5 DYNLRB1 TYMP DKC1 EIF4A3 ARSA UQCRC1 GNS GMFB DPP7 AIP TNXB GALM H2BC9 ALDH1A1 RPSA CNP TM9SF4 UQCRC2 H2BC15 SPTAN1 RSU1 ECH1 KANK2 TBL1XR1 NEBL SPON2 CALML3 CFL2 GUK1 NES MFAP2 SAE1 HSDL2 RPL18 ORM1 DLST WDR11 PPP2R2A UBQLN1 RPL34 RPS19 MAL2 H3-7 ACTR3 EIF2A RBBP9 ESYT1 RPL36A LAMB1 EIF1B TOMM6 MAPK3 AKR1B1 DNPH1 NOLC1 CAST RAVER1 NUMA1 KRT18 TXNDC5 LAMA3 ACSS1 UQCRH NIPSNAP1 MAPKAP1 CORO1B MYH9 ENO2 RPL13 NENF HINT2 ANXA3 BCAS1 EIF4A2 NT5C PMVK LRPPRC SYNJ2BP FLNB RANBP3 SUCLG2 PACSIN2 NDUFS3 SYNM KLK11 TGFB1I1 UBE2NL SYNGR2 GGCT GPX3 PCBP2 NDUFS1 TXNDC12 EIF3B NDRG2 ALDH2 RPL21 NDUFV1 RPS28 SLC1A5 S100A8 HCFC1 SAR1B PFAS YTHDF3 GNA11 PLD3 PNPT1 COX7A2 EIF5AL1 HAX1 PKP1 HNRNPUL2 SNX2 NAAA MLEC BGN EIF4G1 ATP1B3 FCGBP TAGLN TCEA1 PSMD11 FKBP5 UBA52 GLG1 SERPINC1 LYPLA1 ALCAM GART DCTN3 TNPO1 VTN SSRP1 APOA4 ADPRS FKBP4 LAMTOR2 POLR2H PRELP TSLIG3B PHGDH BCL2L13 CSTF2 APOA2 MVP MROH1 AIMP1 DHX9 APCS SCAMP1 CTSD PSMC3 DNPEP RAB5C TOM1 EEF1G PRDX6 ARG2 GPNMB H2AC25 S100A7 COTL1 FBL DSC3 GSTO1 LMAN1 SERPINF2 DOK3 SDHA TCP1 DYNLL1 NEDD8-MDP1 NSF HDLBP USP14 S100A16 GLRX3 S100A11 PSMB2 ST6GAL1 ABHD14B ARFGAP3 COL15A1 MYO1C H2AC21 THUMPD1 SNRPE DDAH1 PSMB6 CTSC GOLPH3 SAA4 PA2G4 KTN1 ARL6IP5 SPINT2 HNRNPM ARL3 GPI APOD SAA2-SAA4 CCAR1 DSC2 PSME2 PKP2 GPD2 H1-0 TPD52 TPM4 GRN PTGES3 DES SYTL1 TWF1 FLOT2 CLU HLA-A VARS1 MAT2B IQGAP2 KARS1 RPS13 TNS2 RAB2A ANXA5 EIF3C YARS1 PTMA GM2A HBD STOML2 NNT PSMD2 SUCLG1 S100A9 RAB6A PSMC6 ARCN1 EIF3H ALOX15B RPS3A PMM2 TAX1BP3 ACTG2 PLIN3 FSCN1 IMMT HSP90AA1 LAP3 CHDH VAPA PDHA1 CD59 STX7 ACP1 DDRGK1 NIT1 PRDX3 UBB ENOPH1 PCBP3 NASP SNRPG RAP1A HDHD3 PPCS ATP2B4 UCHL1 LTF CCT8 ACTR2 CAPZA1 ACP3 COXFA4 SNX12 RBM10 CANX EIF5A CD276 ME2 MTDH JUP HNRNPA1 PRKCSH FMOD MYEF2 OSBP CHP1 BOLA2 HMGB2 PRMT5 PCK2 CLTB ERGIC1 CPNE1 IGFBP2 AMBP RARS1 AFG3L2 YWHAQ EIF3E RPS18 DYNC1I2 STUB1 TXNRD2 RPS4X EIF4A1 SPRR2B API5 PDLIM3 COG3 SRSF6 SPRR2G AKR1A1 MTPN SYNPO2 SAMHD1 ARPC5 COL4A2 ERP29 GC EDF1 CES1 MBP FKBP3 TPP1 SF3B4 VTI1B PPIL3 TTR HNRNPK UBA1 ACADM GOLM1 TKFC ACOT1 COL5A1 PSMF1 LGALSL CKB PSMB5 RPS5 SCRIB RPS8 LAMTOR1 NRBP1 DAD1 ZDBF2 COX7C RPL10A FKBP2 LUC7L2 YBX3 MAP7 RPL28 RPL11 CD9 RNH1 EHD2 HNMT TIMM8A MACROH2A1 MARCKS ARPC1A GNB2 NAPA RPS3 MARCKSL1 GALK1 NCCRP1 SNRPD3 HP MAPRE1 MRPS9 PSMC2 MT2A IGF2R RAB10 IMPA1 VAC14 MBNL1 MDP1 TCEAL3 CPNE3 HEBP2 RNPEP ECHS1 RABEP2 PSMB4 NDUFS5 COPS5 ANK3 LGALS7 MECP2 SPRR2A NSUN2 BLMH TINAGL1 VPS29 PLXNB2 NANS H1-2 EIF2S3 RPL15 CD74 ALDH4A1 CYCS HNRNPR AGRN SEC13 TRAP1 SRI ZC3HAV1 NDUFB4 TRIM28 SBSN F9 SF3B3 POLR2E AHNAK RAB14 PDIA6 MTCH2 SNRPB2 CHGA HNRNPLL RPL5 ARPC2 U2AF2 NUDC PITHD1 PSMB3 CLTA FKBP1A FUBP1 CRYZ VIM AP2A2 PPIA LYPLAL1 ACTN1 SRP9 SEC23B SRSF9 MYH14 COX5B CDK5RAP3 PDXK CTBP2 VTA1 LRP8 LSM8 SLC25A6 GLUD1 WDR18 TTLL12 SDF4 RAD23A CLPTM1 SMS LRRC59 PPP1CA PSMD8 VAMP2 P4HB PBDC1 LASP1 HSPE1 EIF1 PSPC1 GNB1 CANT1 MT1M PSMC1 COPB1 EIF3J CYB5R3 AOC3

Column: MSB-16-e9247-s003.xlsx-TCGA_PRAD_DE_Genes-Table_EV1
Caption: 1,194 genes to be significantly differentially expressed (log‐FC ≥ 1, adj. P‐value ≤ 0.05, **Table EV1**)  Table EV1  Click here for additional data file
Genes (1099): NTHL1 NPTX1 BRINP3 NR4A3 MUC13 SURF2 BNC2 IRS1 DOCK10 ACER2 NDUFA13 HHIP SNCAIP RPL37 RECQL ERBB4 DENND4C TNS4 NTN1 EDNRA RGS7BP C12orf57 SFRP1 APAF1 PCDH7 PGAP4 SLC27A5 NUDT1 CCL28 PABPC1L FBXL6 ITGB3 METRN ATP1A2 NDUFB1 MECOM TLL1 FYB1 PCDH9 ANKRD13B YBEY MGMT ADGRG6 HSF4 LCN2 KCNMA1 B4GALNT4 RPL34 PCDH17 RPL19 PI15 CDH3 PPP1R16B CCN4 VPS28 CHI3L1 FRRS1 NCMAP NDUFA2 GOLGA8B EGF GARIN5A TEAD1 AOX1 KLK12 TMSB10 HDAC9 GAS1 TMEM160 KIF22 DGKH ATP11A NYNRIN EYA4 ALOX15B SEM1 CFTR TMTC1 DAAM2 FMO2 PCSK6 ZNHIT1 PARM1 CAPN6 TMEM86B ADAM17 ITGB1 HSPA4L KSR1 PCDHGB2 AFF3 ASAP2 VNN2 GAMT ADAM22 ATCAY ATP5F1D SNRNP70 NDUFB8 RPL35A PRR5 ZNF655 ATP5ME RPL36 UQCC3 CACNA1C SYT16 RNASEH2C MSRB2 TGFBR3 TMEM91 RNF208 UQCC5 PCDHGB5 GPRC5A BIRC3 PTCHD1 LRFN5 CDK10 IL6R SPIRE1 PLSCR4 ATXN1L ATAD3B DAPP1 NOP53 RAC3 KLK15 ATP2B4 SLC16A2 RBBP8NL ZFTRAF1 HAUS7 PRR36 UBE2S HPX RHBDL1 CXCL2 RPL32 COL22A1 RPS6 ALG11 RPP21 SRD5A2 NOTCH2 RPS13 SI LYZ MYCBP2 CD38 ZBTB20 RPSA IL2RB UQCRQ ZNF460 APC ZNF358 SNAI2 HPN TGFB3 AHR DPCD ANK2 LAMP3 SCN7A ZFP36 TAFAZZIN COLEC11 PET100 RHPN1 MMP7 NME3 ADAMTS4 RNFT2 CD177 PROM1 FAM174C CHRM3 NDUFA3 RIMS2 RPL36A QTRT1 KIAA0825 PPP2R3B TNS1 BBLN GLI3 SLFN5 ITK AMOT ANO1 VPS13C CHTF18 TP53BP1 MIF MACROD1 RPL13 M6PR VGLL3 ZNF511 LRG1 ZNF692 AURKAIP1 EML5 PLS1 TGFB2 REX1BD SEMA5A SYNE1 SHISAL1 PCSK1N FBXL15 NME1 FN1 PLEKHJ1 ZBED6 FAM167A KCNN3 THBS1 XK ESRRG CASP10 PLXNC1 ANKRD50 PRRG4 CAND2 POMK UQCRB CALCRL TPGS1 SH3BP5 SULF1 PDE4B TMEM154 YJEFN3 MRPL41 TBC1D8B EVC JCHAIN TM7SF2 RPLP1 LRRC8E CPNE8 GBP1 DCST2 SAMD9L TFPT ALDH1A2 USP34 HGF EPB41L2 ZBTB38 COPS9 MAML2 CP DCXR SNRPD2 PAFAH1B3 PSMG3 DCDC2 WDFY4 LRRN1 NEIL1 FPR1 PPAN CAMK2B ZNF524 SLC26A4 DUOXA1 RPUSD1 RPL26 IGFBP2 ZGLP1 TROAP DCHS1 LAMTOR2 CEACAM1 ANKRD23 RASSF7 MXD3 HDAC10 EPHA5 RANGRF ALDH1L2 RPL12 SULT1A1 UBA52 THSD4 DRAP1 KRT5 FREM2 DPH7 SVEP1 C3 TNXB RNF152 RAB24 COL17A1 ROBO2 PRDM8 ROMO1 GREM1 PADI2 KLF6 STAG1 NENF MESP1 FAM169A PPP1R35 GEM SEC24C ENO3 TENM3 DKK2 TENM2 ZNF770 RPL9 FAM229A ZNF775 PAXX ANXA1 PDZRN4 UQCR11 FLRT2 MUC12 ITGB8 FAM110C APOL6 CEACAM6 TGM2 IL1RN MRPS21 EXD3 AURKB SMC4 RORB PRUNE2 RABEP2 NOMO3 EDF1 CRISPLD2 NDUFS8 SEC61G FLNC EGR3 RPL18A PCDHGA5 DLG5 UQCRHL KIFC2 NDUFA11 CXCL9 MBOAT1 LIME1 ZNF593 SEMA6D FKBP2 CTSS XAF1 CCNL2 ADAMTS13 MRPL55 GP2 PLEKHG1 AKAP12 RPS5 RPS15 CDH11 SPRN MR1 PIEZO2 EPB41L4A ZNF750 PTGS2 EGR2 MBD3 ITPR2 SPON1 RASGRP1 FMC1 EVA1B SOX5 CXCL1 ELF1 KAT6A ASIC3 CHCHD10 MUC4 KCNK3 HSPBP1 SORBS1 ADGRF1 MSN TRAPPC6A CCDC117 SERINC5 KIF2A MYOF OAS3 ROR1 ADGRE2 SLC16A7 ARX ICAM1 BCL7C PTPRC ELF4 PPP1R14B ITGB6 DKK1 NDUFB7 MRPS26 PDK4 SLFN11 FILIP1L GXYLT2 UNC5D CHD9NB PRR7 PAQR6 IPPK PANX2 CSF2RB NELL1 ADAM23 CXCL17 CYSLTR1 RACK1 GREM2 CEMIP L3MBTL4 H2AC25 GPR37 ANKS3 ITPR1 CACNB4 TXN BBC3 LRRC26 NHS RPS3 NUPR1 ARMH1 EXOSC4 SFMBT2 CDKL5 ADGRG2 POLR2J RPS17 USP37 RPL35 KCNJ14 TGM4 PCDH10 CELSR1 ZNF385D CHRDL1 FERMT1 TLR4 MBLAC1 RPL30 CCDC78 TRIR ZNF688 GBP5 TSTD2 SELE PFDN5 RAB43 CYP1B1 BOP1 PLCL1 SNORC HRAS PLXNA4 LIN7B TLR3 NAT1 SWI5 CHST15 SAMD9 RPL7A HOMER3 BCL9L TRPC4 MPST KRT80 PGR EYA1 C1orf35 ABCA8 DLX1 MXRA5 CDC14B CELF2 MAST4 RPS16 PQBP1 RPL22L1 GLI4 SAC3D1 FAM50A ZNF580 TTC22 RPS29 LSAMP MSMB CYBB CHST11 RAMP1 SERPINE1 RPS2 CCDC85B CACNA2D1 EMP1 ECI1 SERPINB5 PAPPA MYL6B IRAK3 MACC1 PDE11A TRIM58 RAB26 MZT2A ITPR3 STAT1 ARHGAP23 UTRN REV3L BAIAP2L2 CRISPLD1 TWIST1 RPL28 EXOSC5 HIF1A CD96 RPL13A SIDT1 ZNF205 MIIP TEDC1 TENM4 NT5M OXLD1 MMRN1 METTL26 COMTD1 FREM1 NAPRT CYP51A1 SERTM2 LCN12 CD207 IL6ST SYNC ETV2 SOX6 PEAK1 AHNAK2 WFIKKN1 MYLK ADRA1A SEC31B ADCY7 RPS14 NAA38 UBXN11 SATB1 MICOS13 RFNG RARRES1 ELOB CENATAC IZUMO4 PLSCR1 SV2B CPED1 TMEM200A DPP7 ENKD1 UBASH3B CNOT1 MST1 PGLS DIPK1B ALKBH6 F12 IGFBP5 CXCL8 ADGRA2 PRDM1 B3GNT5 GCSAML PCDHGA2 FAT4 LRCH2 HSPG2 RPS4Y1 C4A RPS19BP1 PFDN6 LRRC45 SLC2A5 CFB NOS1AP RFXANK TMEM238 ITGA2 ZNF579 EFHC2 FLRT3 FHIP1A DUS1L F13A1 SGPP2 ASCC3 ATP10D APOL4 RAPH1 NCOA7 TGFA FRAS1 GPRIN3 MCRIP2 ROR2 IRAK2 ZNF365 CACNA1G ALKBH7 PTGER2 PREX2 OR51E2 TAGAP GLB1L3 GAL TLR7 ARHGAP42 SCRN1 SLITRK5 NAMPT RSRP1 GALNT12 TOMM7 SCNN1G TMEM35A CCNK RPS25 GPLD1 CTU1 PRRX1 CALD1 ZDHHC11B ZP3 RPS15A INAFM1 CCDC88A HCFC1R1 OGN ARL6IP4 FABP5 CPM NUDT8 TSHZ2 STOX2 DDX60 TRMU UBE2C RPS10 RNF169 CD69 CNTNAP1 MRC1 BACE2 KL SYNPO2 ATP5MK TMEM256 FGFR2 CHI3L2 TIMP3 INAVA SYT13 CLDN1 SLC39A4 SETBP1 GPT CASTOR2 SSNA1 DECR2 MME FNDC10 GPAT3 GABRP NAA10 ITGA4 GRIK2 MRPS34 SERPINA1 P2RY11 CCDC68 SPC24 AHNAK ABCC9 HEXD TMPPE COL4A4 COX6C PCDHGB6 SCNN1A RPL37A MPEG1 PLA2G2A BRICD5 RPL23 FAT3 SMAD1 TRIM29 NPDC1 RPL7 HES6 LTF EME2 CENPX HCAR1 FBXO11 TSPO TIMM13 RPS18 TGFBR2 GPR87 SCAND1 COL12A1 ANTKMT HAGHL CCS ORM2 CHL1 NDUFA7 CYP4F8 NTN4 SLC25A10 SYNE2 NFKBIL1 OSMR NDNF CSRNP3 TCP11L2 MCC RASSF9 PHPT1 ETS1 CRYBG3 LRP4 CCR1 PPP1R12B RPL39 SELENOP NPM3 FASTK SHPRH MRPL12 ZNF711 CPT1B POF1B RPS20 GPRC5B ZEB2 FAT1 CYSRT1 NOXA1 ANGPT1 TIPARP RPL38 ADCK5 GBP3 ESR1 UBD MET DST RPL14 RAB23 COL6A3 KIRREL1 KDR TMA7 RPS11 PCDHGA4 PCDHGB7 RAB11FIP1 SEMA3E VCAN PRR22 SS18L2 RPL11 ANKRD33B IL7R VANGL2 ATP8B2 ANTXR1 MALL DMD COX6B1 FBN2 ROBO1 CLEC11A APRT ACSL4 ANAPC11 HRH1 FAM89B MAMLD1 TXNDC5 MAMDC4 LDLR HMG20A NAV2 SHROOM4 BCL11B GADD45GIP1 SLC33A2 GNAO1 ARSJ TIGD1 PIDD1 FDX2 GALNT5 C19orf18 DNAJC4 EPHA3 GNL3L TP63 S100A9 ST6GAL1 MGAT2 SELL SLC27A6 ZNHIT2 LSM7 MRPL23 PCDHGA7 SMIM1 GOLGA8A CFAP65 CPNE7 FZD9 DOCK2 PRSS12 MYL5 LPCAT3 PERM1 TMEM52 ADAM9 SPN RUNX1 PLAT CDT1 FBN1 RPS24 DDR2 HAS3 DPM3 FAT2 TNFAIP3 NOS1 PAQR3 MYOCD LMNTD2 FRMD6 RPL18 BMAL2 SEMA3D SAMD12 COX5B MICAL3 KIAA1210 AVPR1A BHLHA15 TBC1D14 NPR3 ARHGAP31 WDR97 SPTLC3 GSDMB ANO4 BLOC1S1 DYNC1LI2 ZNF699 SYCE1L GBP4 PLEKHM3 SLIRP NDUFB10 OLFM4 DOCK8 HS6ST3 EPAS1 RPL24 TNC AJAP1 ENTPD3 SOCS3 SLC8A1 SULT1C4 CD84 MFAP3 WSCD2 FAM135A SLC14A1 EGFR GTF2I CACHD1 SLC9A9 VWA5A ITIH6 PIGR KLHL17 PSD RBL2 FOSL2 LAMB3 AKAP6 CD93 ALKBH2 SCNN1D MUC3A LMAN1L TFPI2 RPS27A NDUFS6 SLC5A1 RPS9 NLGN1 CRACD RPS19 LEPR ANO5 PCDHGB1 FRK ANOS1 SPATA18 PTGER4 C4B RPLP2 INO80B POLR2I RGS11 CPB1 DAGLA ST8SIA6 FOXS1 STAT3 IDUA KRT23 PCDHGA10 LUC7L EHF TEDC2 RPL31 FGD6 RPL29 BPIFB2 ARL2 ARHGAP20 LAMTOR4 PAK3 MAP1B NID2 NR3C1 CHKB NFAT5 MYO5A FGF2 SLC25A27 DSC3 HMCN1 SLC2A12 SEC24D SLC6A14 CPEB4 NEFH MZT2B ARMH4 NDUFA1 POU5F1B LAMC2 TRIM22 RPS28 OMD RELL1 AJM1 ADAMTS9 PTTG1 PRSS16 SP8 BHLHE40 ACP3 COL4A6 TNFRSF18 NTRK2 GPX4 HES4 RBIS PFKFB3 SGK1 RPL23A GLUD2 LIF NMRAL1 KIT VCL PAM16 PCDH18 NDUFB11 GJA1 PDE5A ATP5F1E RPS8 ABO FAU CRACR2B UQCC2 BIRC5 B3GALNT2 TRAPPC10 WASHC1 ATP5MJ CENPM MN1 CHST3 IL7 TACC1 ZDHHC15 LRRK2 NDUFAF8 MAPK12 CLVS2 PROS1 PGC TRANK1 RSPO3 NLRP3 RPL27A KLHL11 VGLL4 STUM DPYD SORL1 MYH11 RPS21 CSKMT C7 SHARPIN PPP1R16A ADAMTSL3 SERPINB9 NT5C2 RPL6 RPS26 SAXO4 GUCY1A2 USE1 SMKR1 FMN1 CHADL RPS7 AGER ASH1L NAT14 SH3GLB2 TRIM6 NID1 PCDHGC3 VEGFA RPL8 HFE ABCB1 NBEAL1 SPTSSB DOCK11 PRKCB SEMA3A CNTN1 RPLP0 SMG6 KRT15 PCSK4 TLR1 HEG1 NRG4 CHST9 PYROXD2 REL TRMT1 ZNF581 C3orf70 ITPRIPL2 HIVEP1 ERAP1

Column: MSB-16-e9247-s003.xlsx-TCGA_PRAD_DE_Genes-Unnamed_2
Caption: 1,194 genes to be significantly differentially expressed (log‐FC ≥ 1, adj. P‐value ≤ 0.05, **Table EV1**)  Table EV1  Click here for additional data file
Genes (1105): NENF B3GALNT2 NDUFA3 EPB41L2 SERPINB9 GNAO1 KIAA1210 PGLS JCHAIN HCFC1R1 SEC31B AFF3 PLSCR1 PPP1R14B ELF4 ADGRF1 ENTPD3 CELF2 M6PR SIDT1 HPX CACNA2D1 NDUFS8 PPAN ARL6IP4 CNOT1 C4A BMAL2 AHNAK2 TRAPPC10 PAFAH1B3 COL22A1 MYH11 ZFTRAF1 NR4A3 AVPR1A PROS1 MR1 PLS1 PLSCR4 TRIM29 FBXL6 CCDC88A PET100 NAPRT ZNF580 KL GXYLT2 SERTM2 SAMD9 ARHGAP20 ITGB1 PIDD1 GLB1L3 KLHL11 TNS4 CCDC117 RPLP0 CCN4 RARRES1 ADAM23 USE1 IL7 FAM167A FMC1 PPP1R16B RFXANK SAC3D1 IZUMO4 PRRX1 CDK10 MST1 ITK ANKS3 FAM229A NAA10 ZNF205 MYCBP2 CHI3L2 DOCK2 HGF NDUFA11 RIMS2 AMOT NAMPT ITIH6 NCOA7 PCDH17 NPEPL1 RPL24 MSN POU5F1B NDUFB8 WDR97 ANO5 PPP1R16A PANX2 CACHD1 GAL PI15 C4B SAMD9L APOL4 SP8 CXCL17 RPS4Y1 GBP1 SCRN1 IL1RN LSAMP DAAM2 RPL14 CHST9 APRT CFB RPL35A TSHZ2 ERBB4 PFDN6 TGFB3 MYLK PDE4B STUM CEACAM6 GPR37 HES4 ALKBH6 H2AC25 COL12A1 MUC12 CD207 DENND4C RHBDL1 LAMB3 CPNE7 ARHGAP23 RPL37A MRPL23 PIGR EXD3 PCDHGA5 GSDMB PGC AKAP12 NDUFB11 ESR1 USP34 RAB11FIP1 RPS26 RPS27A MYOF RPS19 TRIM58 TGM2 FAT3 RUNX1 ASAP2 OSMR TRMU PDK4 NAT14 CRISPLD1 F13A1 HEG1 NFAT5 EME2 ZNHIT1 ITPR3 MMRN1 LOC102723728 TEAD1 ROMO1 MICAL3 SEMA3E RPS16 RNASEH2C MPST SGK1 SCAND1 L3MBTL4 PABPC1L MACC1 VCL EGR2 SEMA6D SLC8A1 COL4A6 SLC9A9 ZGLP1 SLC25A10 DAGLA RNFT2 HFE UQCC5 PDZRN4 CENPX PCDHGB1 HES6 TMEM256 SPN SEC24D DUS1L RPL13 ANXA1 RORB FRMD6 RNF152 RGS11 TFPT PCDHGA7 FAU SLC16A2 KIAA0825 EYA4 PCDH9 PTGS2 BBLN KIFC2 RPS5 AKAP6 ZNHIT2 MYL5 SLC5A1 CSF2RB FRK CRISPLD2 CPB1 RPP21 SMAD1 FOSL2 CNTNAP1 MAPK12 DOCK10 EYA1 AJAP1 EPHA5 IGFBP5 ATP1A2 SHISAL1 FAM50A SULT1A1 GTF2I SMKR1 PPP1R35 TLR3 IRAK3 WDFY4 ADAM22 PRDM8 CAMK2B SPTLC3 XK ADAMTS4 MYOCD FASTK RPL23 DDX60 GBP3 TMPPE MCC MAP1B SMG6 NOMO3 EGF EML5 RFNG TNFRSF18 FBXO11 UBXN11 ST8SIA6 ORM2 RPLP1 SYNC ANAPC11 ADAMTS13 ASIC3 SLC27A6 GBP4 ADAM9 ADCY7 RPS7 CXCL1 COL4A4 MECOM ETV2 RPS25 LCN2 CHKB OXLD1 GPRC5A TRPC4 PCDHGB6 RPL19 ANKRD13B LRRC26 ZNF593 KLHL17 UQCRHL PFKFB3 CSRNP3 TMEM154 TMTC1 KRT80 SWI5 SNCAIP MRPS21 MAST4 CRACR2B DECR2 CACNB4 HSPA4L MZT2B PAM16 TSPO PRKCB THSD4 RPL8 NUPR1 EPAS1 SERINC5 RGS7BP SHPRH RPL11 PRDM1 FPR1 ASH1L SH3GLB2 FAM89B MFAP3 KCNJ14 RSPO3 SLITRK5 CENPM HSPG2 PRR36 COL17A1 UTRN ZBTB38 DCST2 SELENOP ATP5MK DLG5 VPS28 RPS24 ADGRE2 HAGHL TLR1 INO80B LRP4 DUOXA1 ITGA4 CPEB4 TMA7 MZT2A CYP51A1 KIF2A SS18L2 AHNAK COPS9 TTC22 RPS6 ZFP36 GPT IGFBP2 PCDHGB5 RPS3 EHF SCNN1D ARL2 CDKL5 ATP11A VCAN GNL3L EDNRA RPS2 SERPINA1 RBIS ENKD1 FKBP2 FHIP1A ADGRA2 MBD3 RPL28 HDAC9 GLI3 LRRC8E FGFR2 STAT1 NFKBIL1 C19orf18 VPS13C SCN7A SHARPIN CPNE8 SYNE2 TIMP3 HPN NPM3 MIIP TLR4 PRSS16 HIF1A SYT16 TSTD2 TIGD1 GLUD2 TRIR UBA52 BIRC5 RPL36 VANGL2 FREM2 SOX5 STAG1 DRAP1 PPP1R12B BNC2 TPGS1 TNFAIP3 B4GALNT4 TAGAP GBP5 PLA2G2A ADAMTSL3 P2RY11 RPL29 GPLD1 FN1 RPL12 GEM DPP7 APC PYROXD2 SYT13 CTU1 ST6GAL1 SLC33A2 TRMT1 SELL LCN12 ZBTB20 ZNF579 PLXNA4 MSRB2 NTHL1 CPED1 IL2RB ABO ITPR1 COX6C SPTSSB GOLGA8B ECI1 SERPINB5 GAS1 RPL32 RPL7 ABCB1 REL ZNF581 LAMTOR2 CYBB QTRT1 SI FLRT3 PLXNC1 ALKBH7 CHL1 PDE5A BBC3 SLC25A27 CHRDL1 NT5C2 COX5B FILIP1L SELE NTN4 PCDHGA2 HS6ST3 NOXA1 RAB26 AURKAIP1 ETS1 CD84 ZNF688 ATP8B2 ATAD3B ROBO1 CPM NOTCH2 ATP10D MICAL2 LRRC45 DOCK11 ROR1 RPL13A ROBO2 MRPS26 MXRA5 TXNDC5 CCNK SCNN1G CFTR B3GNT5 ANK2 SNRNP70 NDUFA13 NDUFB10 MYL6B ZNF365 YJEFN3 LRG1 ITGB8 LIF ATXN1L MMP7 HIVEP1 DAPP1 BCL11B FGD6 PROM1 RAB24 TRIM22 KCNK3 LTF TRIM39-RPP21 FAT4 SLC39A4 ARX PCDH7 ALDH1L2 PTTG1 ZNF460 ALG11 GALNT5 ACSL4 GREM1 FOXS1 TENM4 ATP5F1D UQCRB PTCHD1 MME RPL35 STOX2 TXN CHST11 CD177 UBD SLFN5 MGMT DOCK8 EMP1 RPS18 RPS21 CCDC78 DPM3 PDE11A SLC26A4 MAMDC4 FLNC TBC1D8B OMD OAS3 ACP3 FRRS1 PLEKHJ1 BHLHA15 TP53BP1 NDUFB7 PLEKHG1 MIF DYNC1LI2 METTL26 NID2 COLEC11 STAT3 PRR7 RHPN1 SMIM1 ADGRG6 ACER2 TRAPPC6A PEAK1 ABCC9 FMO2 FERMT1 EGFR RECQL VNN2 RBL2 RNF169 USP37 RPL23A RASGRP1 ANTKMT LRRN1 SAXO4 RPL26 UQCR11 ADAMTS9 DCHS1 LMAN1L CHRM3 TMSB10 SLFN11 NMRAL1 NDUFS6 MUC4 DSC3 ZDHHC11B ADGRG2 TMEM35A LRRK2 SLC27A5 PRRG4 BLOC1S1 CHST3 BOP1 SV2B BCL9L RPS29 HAUS7 ANKRD50 MUC13 NDUFA2 RPS28 PERM1 NDNF NLRP3 SYNE1 ZNF750 KCNMA1 BPIFB2 AOX1 OLFM4 CD69 ANGPT1 KDR UQCC3 CDC14B RPS14 FAM169A GPX4 UBE2C NEFH REX1BD AHR NUDT8 CCDC68 COMTD1 SYCE1L TGFA FYB1 PCDHGC3 CLVS2 PAPPA IRS1 PAQR3 ADAM17 MBLAC1 ITGA2 PCDH18 RPS20 ZNF770 RAC3 PLAT PSD SMC4 RABEP2 CDT1 GPRC5B DIPK1B CELSR1 CEACAM1 ROR2 RPL27A HMCN1 IPPK NPDC1 PREX2 HCAR1 RPL6 NDUFAF8 KLK12 TRIM6 DST CACNA1G DCXR RAB23 INAVA SORBS1 HHIP NDUFA1 OGN TNS1 CD38 LMNTD2 LRFN5 ELF1 THBS1 CRYBG3 PRUNE2 HOMER3 WASHC1 PPP2R3B LAMTOR4 CCNL2 ANKRD33B SPC24 SNRPD2 MUC3A EXOSC4 SOD2 SULF1 TLL1 FDX2 RASSF7 RPS17 TRANK1 PCSK6 RBBP8NL GABRP NYNRIN ANOS1 PADI2 KIRREL1 UNC5D VGLL4 SOCS3 SEMA5A PAQR6 CXCL2 CALCRL MPEG1 NUDT1 SRD5A2 MBOAT1 SSNA1 GJA1 WSCD2 NLGN1 TMEM160 GUCY1A2 CEMIP SORL1 SAMD12 LDLR FBXL15 AGER ATP5F1E PRRC2B GALNT12 SPATA18 CYSRT1 RPL7A SURF2 NHS CHADL CYSLTR1 GAMT ITGB3 TIMM13 BCL7C POLR2J C12orf57 KIF22 RPS19BP1 ZNF699 MRPL12 ZNF385D GOLGA8A TMEM86B NAA38 CHST15 CAND2 NOS1AP DKK2 TBC1D14 RPL37 EVA1B UQCC2 MN1 PRR5 GLI4 NAT1 APOL6 ICAM1 LRCH2 LSM7 FREM1 NEIL1 CP KLF6 RPLP2 DPH7 FABP5 RAPH1 MESP1 ALDH1A2 MXD3 FBN1 SULT1C4 C7 EDF1 NME3 OR51E2 BAIAP2L2 PLCL1 NME1 HEXD NPTX1 KRT5 F12 PLEKHM3 HSF4 PRSS12 ARSJ RPL22L1 SNAI2 ANO1 UBE2S TEDC1 CDH3 GPR87 TGFBR2 SLC14A1 NBEAL1 ZNF655 POLR2I VEGFA CCS SHROOM4 CYP1B1 MRPL41 RAB43 BHLHE40 DPYD ADCK5 RPS8 MAML2 RAMP1 NOP53 ARMH1 SEMA3D CTSS HAS3 C3orf70 ANO4 CFAP65 TMEM91 MRPS34 ARMH4 ZNF358 CACNA1C DDR2 FAT2 ESRRG EPHA3 ADRA1A C3 DMD MICOS13 APAF1 SPON1 RNF208 MCRIP2 SH3BP5 DCDC2 RPL18 ANTXR1 DLX1 HRH1 ITPRIPL2 MET LIME1 CHTF18 LIN7B ZNF511 LOC110384692 ARHGAP42 KRT23 HMG20A PSMG3 GCSAML PCSK4 BACE2 CD93 S100A9 TMEM238 REV3L TFPI2 NOS1 FAM174C POF1B ARHGAP31 VGLL3 RPL30 ALOX15B SGPP2 RELL1 SLIRP FNDC10 RPS11 GPRIN3 EGR3 MRPL55 PCDHGB7 RPS15A NDUFB1 PQBP1 MYO5A TACC1 CHI3L1 LUC7L KAT6A ZNF711 BIRC3 HRAS SOX6 EPB41L4A PARM1 LAMC2 RPS10 C1orf35 TROAP ASCC3 SLC2A5 INAFM1 SETBP1 PCDHGB2 TNC CCR1 MALL METRN NTRK2 BRICD5 SEM1 RPSA ZNF524 TENM2 EVC PAK3 SLC2A12 ITPR2 NDUFA7 SFMBT2 CAPN6 VWA5A CXCL9 PCSK1N RPS15 LEPR TGFB2 HDAC10 CDH11 GADD45GIP1 ATP2B4 UBASH3B NT5M TMEM52 RPL9 CD96 PAXX PGR TEDC2 NTN1 GP2 FMN1 NR3C1 DGKH SATB1 SEC61G KSR1 NCMAP FAM110C IL6R SLC6A14 TLR7 LYZ MSMB ATP5ME IL7R XAF1 CALD1 IRAK2 NPR3 PTPRC CRACD ATP5MJ CCDC85B ALKBH2 DNAJC4 RPL31 FAM135A SPRN LAMP3 FLRT2 SLC16A7 ANKRD23 MAMLD1 RACK1 POMK LPCAT3 KCNN3 COX6B1 PHPT1 FZD9 TWIST1 ZEB2 TMEM200A FRAS1 RPUSD1 FGF2 AJM1 ELOB SFRP1 CASTOR2 SNORC PCDHGA10 ZBED6 FBN2 CCL28 CPT1B HSPBP1 TIPARP EFHC2 MACROD1 SEC24C CASP10 TOMM7 GRIK2 NELL1 TGFBR3 NRG4 PIEZO2 GPAT3 ENO3 ZNF775 RPL38 KIT CXCL8 WFIKKN1 TM7SF2 CNTN1 RPL18A DKK1 TP63 COL6A3 SCNN1A GREM2 SPIRE1 NID1 ZP3 ZDHHC15 EXOSC5 RPS13 AURKB RPL34 RPL39 SVEP1 TGM4 NAV2 CLEC11A KRT15 CLDN1 CSKMT IDUA PFDN5 RANGRF KLK15 RASSF9 PTGER2 TENM3 RPS9 MGAT2 YBEY TCP11L2 PGAP4 PRR22 ZNF692 DPCD ERAP1 BRINP3 NOMO2 PCDH10 IL6ST MRC1 ABCA8 CENATAC UQCRQ RSRP1 CHCHD10 GARIN5A SEMA3A ATCAY FAT1 PCDHGA4 PTGER4 RPL36A CYP4F8 TNXB SYNPO2 SERPINE1 ITGB6

Column: MSB-16-e9247-s003.xlsx-STAT3_TARGETS_UP-Unnamed_1
Caption: 1,194 genes to be significantly differentially expressed (log‐FC ≥ 1, adj. P‐value ≤ 0.05, **Table EV1**)  Table EV1  Click here for additional data file
Genes (56): PTGS2 MMP1 FOXO3 SOX2 IL10 JUNB BCL2 IL17A IL23R CRP TNFRSF1B HSPA4 TWIST1 IRF4 MMP3 PIM1 FSCN1 STAT1 IL23A FOXP3 FOXO1 ZEB1 LCN2 RORA BCL2L1 NANOG POMC RORC VIM FGF2 IL6R CCND1 MUC1 POU2F1 RHOU FOS S1PR1 MYC CDKN1A IL17F PIK3R1 MCL1 MMP2 AKT1 MMP9 HIF1A TIMP1 HSP90AB1 VEGFA NOS2 TGFB1 HSP90AA1 SAA1 ICAM1 HGF BATF

Column: MSB-16-e9247-s004.xlsx-STAT3_associated_clusters-Table_EV2
Caption: For the network, only samples with matching clinical data were used (n = 397, **Table EV2**)  Table EV2  Click here for additional data file
Genes (55): HGF IL6ST MYC POU2F1 RORC LCN2 MMP9 CCND1 FOXO3 JAK2 JAK1 HIF1A CCL5 MMP2 STAT3 SOCS3 FOXO1 TIMP1 PIM1 FSCN1 TNFRSF1B TYK2 SOX2 VIM JUNB FOXP3 TWIST1 ZEB1 STAT1 NDN IL6R RORA PIK3R1 CDC25A PTGS2 CDKN1A FOS AKT1 FAS VEGFA HSPA4 HSP90AB1 TGFB1 ICAM1 MUC1 FGF2 TP53 RHOU MCL1 HSP90AA1 BATF BCL2 BCL2L1 S1PR1 BIRC5
